Paper: PMC9576890
Gene lists read by software from the paper's tables and supplementary files (Rummagene). Names were converted to human gene symbols, whatever the organism studied; row order is not kept.

Column: DataSheet_1.docx-2-Gene
Caption: model without any corrections for the TIIC fraction was used to assess survival ( **Table S2**)  Click here for additional data file
Genes (24): CD274, CD276, CD70, CD80, CD86, CEACAM1, EGFR, HLA-C, IDO1, IGSF11, MICA, MICB, NT5E, PDCD1LG2, PVR, RAET1E, TNFRSF8, TNFSF10, TNFSF11, TNFSF9, TYRO3, ULBP1, ULBP2, ULBP3
